Paper: PMC12187934
Source: Rummagene, which extracts columns of genes from supplementary tables. Genes are given as human symbols even where the study used another organism, and not in the table's order.

Column: 44319_2025_459_MOESM2_ESM.xlsx-24_hours-Gene_Symbol; 44319_2025_459_MOESM2_ESM.xlsx-48_hours-Gene_Symbol; 44319_2025_459_MOESM2_ESM.xlsx-1_week-Gene_Symbol; 44319_2025_459_MOESM2_ESM.xlsx-2_weeks-Gene_Symbol
Genes (1137): AADAT, AARS2, AASS, ABAT, ABCA9, ABCB10, ABCB6, ABCB7, ABCB8, ABCD1, ABCD2, ABCD3, ABHD10, ABHD11, ACAA1, ACAA2, ACACA, ACACB, ACAD10, ACAD11, ACAD8, ACAD9, ACADL, ACADM, ACADS, ACADSB, ACADVL, ACAP3, ACAT1, ACCS, ACLY, ACO2, ACOD1, ACOT11, ACOT13, ACOT2, ACOT7, ACOT9, ACP6, ACSF2, ACSF3, ACSL1, ACSL6, ACSM1, ACSM2A, ACSM2B, ACSM3, ACSM4, ACSM5, ACSS1, ACSS3, ADCK1, ADCK2, ADCK5, ADCY10, ADHFE1, AFG1L, AFG3L2, AGK, AGMAT, AGPAT4, AGPAT5, AGXT, AGXT2, AHCYL1, AIFM1, AIFM2, AIFM3, AK2, AK3, AK4, AKAP1, AKAP10, AKR1B10, AKR7A2, ALAS1, ALAS2, ALDH18A1, ALDH1B1, ALDH1L1, ALDH1L2, ALDH2, ALDH3A2, ALDH4A1, ALDH5A1, ALDH6A1, ALDH7A1, ALDH9A1, ALKBH1, ALKBH7, AMACR, AMT, ANGEL2, ANTKMT, APEX1, APOO, APOOL, ARF5, ARG2, ARL2, ARMC10, ARMCX1, ARMCX2, ARMCX3, ARMCX6, ASPNAT, ATAD1, ATAD3A, ATAD3B, ATP23, ATP5F1A, ATP5F1B, ATP5F1C, ATP5F1D, ATP5F1E, ATP5IF1, ATP5MC1, ATP5MC2, ATP5MC3, ATP5ME, ATP5MF, ATP5MG, ATP5MJ, ATP5MK, ATP5PB, ATP5PD, ATP5PF, ATP5PO, ATPAF1, ATPAF2, ATPSCKMT, AUH, AURKAIP1, BAD, BAK1, BAX, BBC3, BCAT2, BCKDHA, BCKDHB, BCKDK, BCL2, BCL2A1, BCL2L1, BCL2L10, BCL2L11, BCL2L13, BCL2L2, BCO2, BCS1L, BDH1, BID, BIK, BLOC1S1, BNIP3, BNIP3L, BOK, BOLA1, BOLA3, BPHL, BUD23, C15orf61, C1QBP, C2orf69, C5orf63, C6orf136, C8orf82, CA5A, CA5B, CARS2, CASP3, CASP8, CASP9, CAT, CBR3, CBR4, CCDC127, CCDC51, CCDC90B, CDK5RAP1, CEP89, CFAP157, CHCHD1, CHCHD10, CHCHD2, CHCHD3, CHCHD4, CHCHD5, CHCHD6, CHCHD7, CHDH, CHPT1, CISD1, CISD3, CKMT1A, CKMT1B, CKMT2, CLPB, CLPP, CLPX, CLYBL, CMC1, CMC2, CMC4, CMPK2, COA1, COA3, COA4, COA5, COA6, COA7, COA8, COASY, COMT, COMTD1, COQ10A, COQ10B, COQ2, COQ3, COQ4, COQ5, COQ6, COQ7, COQ8A, COQ8B, COQ9, COX10, COX11, COX14, COX15, COX16, COX17, COX18, COX19, COX20, COX4I1, COX4I2, COX5A, COX5B, COX6A1, COX6A2, COX6B1, COX6B2, COX6C, COX7A1, COX7A2, COX7A2L, COX7B, COX7B2, COX7C, COX8A, COX8C, COXFA4, COXFA4L2, COXFA4L3, CPOX, CPS1, CPT1A, CPT1B, CPT1C, CPT2, CRAT, CRLS1, CROT, CRY1, CRYZ, CS, CSKMT, CYB5B, CYB5R3, CYC1, CYCS, CYP11A1, CYP11B1, CYP11B2, CYP24A1, CYP27A1, CYP27B1, D2HGDH, DALRD3, DAP3, DARS2, DBI, DBT, DCAF6, DCAKD, DCXR, DDX28, DECR1, DELE1, DGLUCY, DGUOK, DHODH, DHRS1, DHRS2, DHRS4, DHRS7B, DHTKD1, DHX30, DIABLO, DLAT, DLD, DLST, DMAC1, DMAC2, DMAC2L, DMGDH, DMPK, DNA2, DNAJA3, DNAJC11, DNAJC15, DNAJC19, DNAJC28, DNAJC30, DNAJC4, DNLZ, DNM1L, DTYMK, DUS2, DUT, EARS2, ECH1, ECHDC1, ECHDC2, ECHDC3, ECHS1, ECI1, ECI2, ECSIT, EFHD1, EHHADH, ELAC2, ENDOG, EPHX2, ERAL1, ETFA, ETFB, ETFBKMT, ETFDH, ETFRF1, ETHE1, EXD2, EXOG, FABP1, FAHD1, FAHD2A, FAM162A, FAM185A, FARS2, FASN, FASTK, FASTKD1, FASTKD2, FASTKD3, FASTKD4, FASTKD5, FBXL4, FDPS, FDX1, FDX2, FDXR, FECH, FH, FHIT, FIS1, FKBP10, FKBP8, FLAD1, FMC1, FOXRED1, FPGS, FTH1, FTMT, FUNDC1, FUNDC2, FXN, GADD45GIP1, GARS1, GATB, GATC, GATD3, GATM, GCAT, GCDH, GCSH, GDAP1, GFER, GFM1, GFM2, GHITM, GLDC, GLOD4, GLRX2, GLRX5, GLS, GLS2, GLUD1, GLUD2, GLYAT, GLYCTK, GOLPH3, GOT2, GPAM, GPAT2, GPD2, GPT2, GPX1, GPX4, GRHPR, GRPEL1, GRPEL2, GRSF1, GSR, GSTK1, GSTZ1, GTPBP10, GTPBP3, GTPBP6, GUF1, GUK1, HADH, HADHA, HADHB, HAGH, HAO2, HARS2, HCCS, HDHD3, HDHD5, HEBP1, HEMK1, HIBADH, HIBCH, HIGD1A, HIGD2A, HINT1, HINT2, HINT3, HMGCL, HMGCS2, HNRNPU, HOGA1, HPDL, HSCB, HSD17B10, HSD17B4, HSD17B8, HSDL1, HSDL2, HSPA9, HSPD1, HSPE1, HTATIP2, HTD2, HTRA2, IARS2, IBA57, IDE, IDH2, IDH3A, IDH3B, IDH3G, IDI1, IFI27, IK, IMMP1L, IMMP2L, IMMT, ISCA1, ISCA2, ISCU, ISOC2, IVD, KARS1, KGD4, KMO, KYAT3, L2HGDH, LACTB, LACTB2, LAP3, LARS2, LDHAL6B, LDHB, LDHD, LETM1, LETM2, LETMD1, LIAS, LIG3, LIPT1, LIPT2, LONP1, LRPPRC, LYPLA1, LYPLAL1, LYRM1, LYRM2, LYRM4, LYRM7, LYRM9, MACROD1, MAIP1, MALSU1, MAOA, MAOB, MARCHF5, MARS2, MAVS, MCAT, MCCC1, MCCC2, MCCD1, MCEE, MCL1, MCRIP2, MCU, MCUB, MCUR1, MDH2, ME2, ME3, MECR, METAP1D, METTL15, METTL17, METTL4, METTL5, METTL8, MFF, MFN1, MFN2, MGARP, MGME1, MGST1, MGST3, MICOS10, MICOS13, MICU1, MICU2, MICU3, MIEF1, MIEF2, MIGA1, MIGA2, MIMS1, MIMS2, MIP, MIPEP, MISO1, MIX23, MLYCD, MMAA, MMAB, MMADHC, MMUT, MOCS1, MPC1, MPC1L, MPC2, MPST, MPV17, MPV17L, MPV17L2, MRM1, MRM2, MRM3, MRPL1, MRPL10, MRPL11, MRPL12, MRPL13, MRPL14, MRPL15, MRPL16, MRPL17, MRPL18, MRPL19, MRPL2, MRPL20, MRPL21, MRPL22, MRPL23, MRPL24, MRPL27, MRPL28, MRPL3, MRPL30, MRPL32, MRPL33, MRPL34, MRPL35, MRPL36, MRPL37, MRPL38, MRPL39, MRPL4, MRPL40, MRPL41, MRPL42, MRPL43, MRPL44, MRPL45, MRPL46, MRPL47, MRPL48, MRPL49, MRPL50, MRPL51, MRPL52, MRPL53, MRPL54, MRPL55, MRPL57, MRPL58, MRPL9, MRPS10, MRPS11, MRPS12, MRPS14, MRPS15, MRPS16, MRPS17, MRPS18A, MRPS18B, MRPS18C, MRPS2, MRPS21, MRPS22, MRPS23, MRPS24, MRPS25, MRPS26, MRPS27, MRPS28, MRPS30, MRPS31, MRPS33, MRPS34, MRPS35, MRPS5, MRPS6, MRPS7, MRPS9, MRRF, MRS2, MSRA, MSRB2, MSRB3, MTARC1, MTARC2, MTCH1, MTCH2, MTERF1, MTERF2, MTERF3, MTERF4, MTFMT, MTFP1, MTFR1, MTFR1L, MTFR2, MTG1, MTG2, MTHFD1L, MTHFD2, MTHFD2L, MTHFS, MTIF2, MTIF3, MTO1, MTPAP, MTRES1, MTRF1, MTRF1L, MTRFR, MTX1, MTX2, MTX3, MUL1, MUTYH, MXD3, MYG1, MYO19, NADK2, NAGS, NARS2, NAXD, NAXE, NBR1, NDUFA1, NDUFA10, NDUFA11, NDUFA12, NDUFA13, NDUFA2, NDUFA3, NDUFA5, NDUFA6, NDUFA7, NDUFA8, NDUFA9, NDUFAB1, NDUFAF1, NDUFAF2, NDUFAF3, NDUFAF4, NDUFAF5, NDUFAF6, NDUFAF7, NDUFAF8, NDUFB1, NDUFB10, NDUFB11, NDUFB2, NDUFB3, NDUFB4, NDUFB5, NDUFB6, NDUFB7, NDUFB8, NDUFB9, NDUFC1, NDUFC2, NDUFS1, NDUFS2, NDUFS3, NDUFS4, NDUFS5, NDUFS6, NDUFS7, NDUFS8, NDUFV1, NDUFV2, NDUFV3, NEU4, NFS1, NFU1, NGRN, NIF3L1, NIPSNAP1, NIPSNAP2, NIPSNAP3A, NIPSNAP3B, NIT1, NIT2, NLN, NLRX1, NME3, NME4, NME6, NMNAT3, NNT, NOA1, NOCT, NPC2, NRDC, NSUN2, NSUN3, NSUN4, NT5DC2, NT5DC3, NT5M, NTHL1, NUBPL, NUDT13, NUDT19, NUDT2, NUDT5, NUDT6, NUDT8, NUDT9, OAT, OCIAD1, OCIAD2, OGDH, OGDHL, OGG1, OMA1, OPA1, OPA3, OSBPL1A, OSGEPL1, OTC, OXA1L, OXCT1, OXCT2, OXLD1, OXNAD1, OXR1, OXSM, PABPC5, PAICS, PAM16, PANK2, PARK7, PARL, PARS2, PC, PCBD2, PCCA, PCCB, PCK2, PDE12, PDE2A, PDF, PDHA1, PDHA2, PDHB, PDHX, PDK1, PDK2, PDK3, PDK4, PDP1, PDP2, PDPR, PDSS1, PDSS2, PET100, PET117, PEX11B, PGAM5, PGS1, PHB1, PHB2, PHYH, PICK1, PIF1, PIGBOS1, PINK1, PISD, PITRM1, PLD6, PLGRKT, PLPBP, PLSCR3, PMAIP1, PMPCA, PMPCB, PNKD, PNPLA8, PNPO, PNPT1, POLB, POLDIP2, POLG, POLG2, POLQ, POLRMT, PPA2, PPIF, PPM1K, PPOX, PPTC7, PRDX2, PRDX3, PRDX4, PRDX5, PRDX6, PRELID1, PRELID2, PRELID3A, PRELID3B, PREPL, PRIMPOL, PRKACA, PRKN, PRODH, PRODH2, PRORP, PRSS35, PRXL2A, PTCD1, PTCD2, PTCD3, PTGES2, PTGR3, PTPMT1, PTRH1, PTRH2, PUS1, PUSL1, PXMP2, PXMP4, PYCR1, PYCR2, PYURF, QDPR, QRSL1, QTRT1, RAB24, RAB5IF, RARS2, RBFA, RCC1L, RDH13, RDH14, RECQL4, REXO2, RFK, RHOT1, RHOT2, RIDA, RMDN1, RMDN3, RMND1, RNASEH1, ROMO1, RPIA, RPS28, RPUSD3, RPUSD4, RSAD1, RTL10, RTN4IP1, SAMM50, SARDH, SARS2, SCO1, SCO2, SCP2, SDHA, SDHAF1, SDHAF2, SDHAF3, SDHAF4, SDHB, SDHC, SDHD, SDR39U1, SDSL, SELENOO, SEPTIN4, SERAC1, SERHL2, SETD9, SFXN1, SFXN2, SFXN3, SFXN4, SFXN5, SHMT2, SIRT3, SIRT4, SIRT5, SLC25A1, SLC25A10, SLC25A11, SLC25A12, SLC25A13, SLC25A14, SLC25A15, SLC25A16, SLC25A18, SLC25A19, SLC25A20, SLC25A21, SLC25A22, SLC25A23, SLC25A24, SLC25A25, SLC25A26, SLC25A27, SLC25A28, SLC25A29, SLC25A3, SLC25A30, SLC25A31, SLC25A32, SLC25A33, SLC25A34, SLC25A35, SLC25A36, SLC25A37, SLC25A38, SLC25A39, SLC25A4, SLC25A40, SLC25A41, SLC25A42, SLC25A43, SLC25A44, SLC25A45, SLC25A46, SLC25A47, SLC25A48, SLC25A5, SLC25A51, SLC25A52, SLC25A53, SLC25A6, SLC30A9, SLC8B1, SLIRP, SMDT1, SMIM20, SMIM8, SNAP29, SND1, SOD1, SOD2, SPATA19, SPATA20, SPG7, SPHK2, SPHKAP, SPIRE1, SPR, SPRYD4, SPTLC2, SQOR, SSBP1, STAR, STARD7, STOM, STOML2, STX17, STYXL1, SUCLA2, SUCLG1, SUCLG2, SUGCT, SUOX, SUPV3L1, SURF1, SYNJ2BP, SYVN1, TACO1, TAFAZZIN, TAMM41, TARS2, TCAIM, TDRKH, TEFM, TFAM, TFB1M, TFB2M, THEM4, THEM5, THG1L, THNSL1, TIMCC, TIMM10, TIMM10B, TIMM13, TIMM17A, TIMM17B, TIMM21, TIMM22, TIMM23, TIMM29, TIMM44, TIMM50, TIMM8A, TIMM8B, TIMM9, TIMMDC1, TK2, TMEM11, TMEM126A, TMEM126B, TMEM143, TMEM14C, TMEM177, TMEM186, TMEM205, TMEM263, TMEM65, TMEM70, TMLHE, TOMM20, TOMM20L, TOMM22, TOMM34, TOMM40, TOMM40L, TOMM5, TOMM6, TOMM7, TOMM70, TOP1MT, TOP3A, TRAP1, TRIAP1, TRIT1, TRMT1, TRMT10C, TRMT2B, TRMT5, TRMT61B, TRMU, TRNT1, TRUB2, TSFM, TSPO, TST, TSTD1, TTC19, TUFM, TWNK, TXN2, TXNRD1, TXNRD2, UCP1, UCP2, UCP3, UNG, UQCC1, UQCC2, UQCC3, UQCC4, UQCC5, UQCR10, UQCR11, UQCRB, UQCRC1, UQCRC2, UQCRFS1, UQCRH, UQCRHL, UQCRQ, USP30, VARS2, VDAC1, VDAC2, VDAC3, VPS13D, VWA8, WARS2, XPNPEP3, YARS2, YBEY, YME1L1, YRDC, ZNF575

Column: 44319_2025_459_MOESM3_ESM.xlsx-top_Core_genes_clusters-Gene
Genes (47): ARMC10, BOLA3, CHCHD1, CLPP, COQ2, COQ7, COQ8B, CS, DLAT, DLD, DLST, ECHS1, FDX1, FH, GCSH, GLRX5, GRSF1, GTPBP3, HTD2, LIAS, LIPT1, LIPT2, METTL17, MPC1, MPC2, MRM2, MRPS31, MTIF3, MTO1, MTRF1, NFU1, NME6, NSUN3, PAICS, PDE12, PDHA1, PDHB, PDSS2, RMND1, RTN4IP1, SFXN4, SLC25A1, SLC25A28, SLC25A5, SLC25A51, SOD2, SUCLG1

Column: 44319_2025_459_MOESM3_ESM.xlsx-top_Assembly_genes_clusters-Gene
Genes (55): BOLA3, CHCHD1, CLPP, CLPX, COQ2, COQ7, COQ8B, CS, DLAT, DLD, DLST, ECHS1, ETFB, FDX1, FECH, FH, GLRX5, GRSF1, GTPBP3, GTPBP6, HTD2, LIAS, LIPT1, LIPT2, MDH2, METTL17, MPC1, MRM2, MRPS31, MTIF3, MTO1, MTRF1, NFU1, NME6, NSUN3, OGDH, OSGEPL1, PDE12, PDHA1, PDHB, PDHX, PDSS2, RMND1, RPUSD3, RTN4IP1, SFXN4, SLC25A1, SLC25A19, SLC25A28, SLC25A37, SLC25A51, SOD2, SUCLA2, SUCLG1, YBEY

Column: 44319_2025_459_MOESM4_ESM.xlsx-OXPHOS_complex_proteins-GENE_NAME
Genes (86): ACAD9, AIFM1, ATP5F1A, ATP5F1B, ATP5F1C, ATP5F1D, ATP5IF1, ATP5ME, ATP5MF, ATP5MG, ATP5PB, ATP5PD, ATP5PO, ATPAF1, COA3, COA6, COA7, COX15, COX20, COX4I1, COX5A, COX5B, COX6B1, COX6C, COX7A2, COX7A2L, COXFA4, CYC1, DMAC2, ECSIT, FMC1, HIGD1A, LYRM7, NDUFA10, NDUFA11, NDUFA12, NDUFA13, NDUFA2, NDUFA5, NDUFA6, NDUFA7, NDUFA8, NDUFA9, NDUFAF1, NDUFAF2, NDUFAF3, NDUFAF4, NDUFAF7, NDUFB10, NDUFB11, NDUFB3, NDUFB5, NDUFB6, NDUFB9, NDUFC2, NDUFS1, NDUFS2, NDUFS3, NDUFS4, NDUFS5, NDUFS6, NDUFS8, NDUFV1, NDUFV2, PNKD, SCO1, SCO2, SDHA, SDHAF2, SDHB, SDHC, SURF1, TACO1, TIMM21, TIMMDC1, TMEM126A, TMEM126B, TMEM70, UQCC2, UQCC3, UQCR10, UQCRB, UQCRC1, UQCRC2, UQCRFS1, UQCRQ
